Source: Rummagene, which extracts columns of genes from supplementary tables. Genes are given as human symbols even where the study used another organism, and not in the table's order.

Genes (53): APTX, BANF1, CETN2, CIRBP, CNBP, DAZAP1, DDB1, DDB2, DHX36, HLTF, HNRNPAB, HSPA9, KLF10, KLF13, KLF16, KLF3, KLF4, KLF5, LIG3, MPG, MSH2, MSH3, PARP1, PNKP, POLG2, POLR3A, POLR3B, RAD23B, RFC4, RMI1, RPA1, RPA2, RPA3, SP1, SP3, SP4, SUB1, TFAM, TFAP2A, TIA1, TIAL1, TOP3A, TREX1, VEZF1, WDR76, WRN, XRCC1, XRCC5, XRCC6, ZBTB7A, ZNF148, ZNF281, ZNF384
Column: 41467_2018_4084_MOESM4_ESM.xlsx-SP1_KdApp-Unnamed_0
Caption: To calculate protein binding parameters, we fit a Hill-like curve of the form:**1**  Supplementary Data 1

Genes (450): ACD, ACTL6A, AHCTF1, AKAP17A, AKAP8, ALYREF, APEX1, APOBEC3C, APTX, ARID2, ASH2L, ASPH, ATF2, ATF7, ATP6V1A, BACH1, BANF1, BAZ1A, BBX, BCAS2, BEND3, BLM, C19orf53, CAAP1, CAPRIN1, CAVIN1, CBFB, CBX4, CBX8, CCAR1, CDC5L, CDCA7L, CDK2AP1, CDKN2AIP, CEBPB, CETN2, CGGBP1, CHAF1A, CHAF1B, CHAMP1, CHD3, CHD4, CHD6, CHD7, CIRBP, CMAS, CMSS1, CNBP, CPSF1, CPSF2, CPSF4, CREB1, CSDE1, CSTF1, CSTF2, CSTF3, CTCF, CUL4A, CXXC5, DAXX, DAZAP1, DDB1, DDB2, DDX1, DDX23, DDX47, DDX5, DDX54, DEK, DHX36, DHX37, DIDO1, DIMT1, DLX3, DNAJC9, DNTTIP1, DPY30, DUS3L, ECT2, EED, EFTUD2, EIF2S1, EIF2S2, EIF2S3, EIF3L, ELF2, EME1, EMG1, EMSY, ERCC3, ERCC6, ERH, ESF1, ESRP2, ESRRA, EWSR1, EXO1, EXOSC1, EXOSC10, EXOSC5, EXOSC7, EZH2, FIP1L1, FIZ1, FOSL1, FOXL2, FTSJ3, FUS, G3BP1, G3BP2, GABPA, GATA2, GATAD1, GATAD2A, GATAD2B, GLIS2, GPATCH4, GRSF1, GTF2I, GTF3C1, GTF3C2, GTF3C3, GTF3C4, GTF3C5, GTF3C6, H3C7, H4C1, HADHB, HDAC1, HDAC2, HDGF, HIVEP1, HLTF, HMCES, HMG20B, HMGB1, HMGB2, HMGB3, HNRNPA0, HNRNPA2B1, HNRNPAB, HNRNPDL, HNRNPF, HNRNPH1, HNRNPH2, HNRNPH3, HNRNPM, HNRNPUL1, HNRNPUL2, HOXC10, ILF2, ILF3, IMP3, IQGAP1, JRKL, JUNB, JUND, KDM1A, KDM2A, KDM2B, KIF22, KIFC1, KLF10, KLF16, KLF3, KLF4, KLF5, KMT2A, LIG3, LRPPRC, LRRC59, MARCKS, MAX, MBD2, MBD4, MDC1, MECP2, MGME1, MICU2, MIDEAS, MITF, MPG, MPHOSPH10, MRPL16, MRPL3, MRPL37, MRPL39, MRPL46, MRPS16, MRPS17, MRPS18B, MRPS22, MRPS23, MRPS27, MRPS28, MRPS31, MRPS34, MRPS35, MRPS6, MRPS9, MSH2, MSH3, MSI2, MSL1, MSL3, MTA1, MTA2, MTDH, MTERF1, MTREX, MUS81, MYBBP1A, NACA, NCAPG2, NFAT5, NFATC3, NFIA, NFYA, NONO, NOP9, NSD2, NSUN2, NTHL1, NUCLEOLIN, NXF1, OGT, PARG, PARP1, PAX6, PBRM1, PBX1, PCGF1, PDS5B, PES1, PHC2, PHF10, PHF6, PIP5K1A, PKNOX1, PLOD1, PMPCA, PMPCB, PNKP, POLB, POLD1, POLD2, POLD3, POLG, POLG2, POLR1A, POLR1B, POLR1C, POLR1G, POLR1H, POLR2A, POLR2B, POLR2C, POLR2D, POLR2E, POLR2G, POLR2H, POLR2L, POLR3A, POLR3B, POLR3C, POLR3D, POLR3E, POLR3F, POLR3H, POP1, POP4, POP7, POT1, PPIH, PPP1R10, PRC1, PRDM10, PRDX5, PRMT1, PRP4K, PRPF19, PRPF3, PRPF31, PRPF4, PRPF8, PRRC2C, PSIP1, PWWP2A, PYCR2, RACGAP1, RAD23B, RBBP4, RBBP5, RBBP7, RBM14, RBM27, RBM3, RBM4, RBM42, RBM7, RBMS1, RBPJ, RCOR1, RECQL, RFC1, RFC2, RFC3, RFC4, RFC5, RFX5, RFXANK, RIF1, RMI1, RMI2, RMP64, RNMT, RPA1, RPA2, RPA3, RPL23, RPL23A, RPL24, RPP30, RPP38, RPP40, RPS10, RPS11, RPS26, RPS7, RRBP1, RREB1, RRP1, RRP12, RRP1B, RSBN1, RTCB, RTRAF, SAMD1, SAP130, SART1, SART3, SCAF11, SFPQ, SIN3A, SIX2, SLIRP, SMAD4, SMARCA2, SMARCA4, SMARCA5, SMARCAL1, SMARCB1, SMARCC1, SMARCC2, SMARCE1, SNRNP70, SNRPD2, SNRPD3, SNRPE, SP1, SP3, SP4, SPEN, SRBD1, SRP14, SRP9, SRSF2, SRSF3, SRSF4, SRSF5, SRSF6, SSBP1, STRAP, SUB1, SUGP2, SUZ12, SYNCRIP, TAF15, TARDBP, TDP1, TEAD4, TEFM, TERF2, TERF2IP, TFAM, TFAP2A, TFAP4, TFDP1, TFE3, TFEB, TGIF1, THAP11, THRAP3, THYN1, TIAL1, TJP1, TOP2A, TOP2B, TOP3A, TPTE, TREX1, TRMT10C, TRMT2A, TRMT6, TSR1, UBN1, UBTF, UPF3B, USP10, USP39, UTP14A, UTP15, UTP20, VEZF1, VIRMA, WBP11, WDR33, WDR76, WIZ, WRN, XRCC1, XRCC5, XRCC6, XRN2, YAP1, YBX1, YTHDC2, YY1, ZBTB10, ZBTB20, ZBTB43, ZBTB47, ZBTB7A, ZBTB7B, ZC3H4, ZCCHC8, ZFHX3, ZFP91, ZKSCAN1, ZKSCAN8, ZNF148, ZNF24, ZNF384, ZNF512B, ZNF638, ZNF644, ZNF687, ZNF740, ZNF787, ZRANB2
Column: 41467_2018_4084_MOESM4_ESM.xlsx-MotifSurvey_KdApp-Unnamed_0
Caption: To calculate protein binding parameters, we fit a Hill-like curve of the form:**1**  Supplementary Data 1

Genes (116): ACTL6A, AHCTF1, APTX, ARID1A, ARID1B, ARID2, ASH2L, ATF7, BACC1, BANF1, BAZ1A, BAZ1B, BPTF, BRD7, CCDC86, CETN2, CHD1L, CHD2, CHD6, CHD7, CXXC1, DDB1, DDB2, DEK, DIDO1, DNAJC9, DNTTIP1, DPF2, DPY30, EMC1, EMSY, H1-10, H1-2, H1-4, H1-5, H2AC19, H2AZ1, H2BC15, H3C7, H4C1, HDAC2, HLTF, HMG20B, HMGN1, HMGN3, HP1BP3, JRKL, JUNB, JUND, KDM2A, KDM2B, KMT2A, LIG3, LYST, MDC1, MIDEAS, MKI67, MSH3, NHEJ1, NTHL1, PARP1, PARP2, PBRM1, PHF10, PHF14, PHF21A, PMPCA, PNKP, POLB, PRKDC, RAD23B, RAI1, RBBP5, RCC1, RFC1, RFC2, RFC3, RFC4, RFC5, RIF1, RPA1, RPA2, RPA3, RREB1, RUVBL1, RUVBL2, SAP130, SCML2, SMARCA2, SMARCA4, SMARCA5, SMARCB1, SMARCC1, SMARCC2, SMARCD1, SMARCD2, SMARCE1, SRBD1, SRCAP, SSRP1, SUPT16H, TDP1, TFAM, TFAP4, TOP2A, TOP2B, TREX1, UBTF, USF2, USP48, WDR5, WDR76, WRN, XRCC1, XRCC5, XRCC6
Column: 41467_2018_4084_MOESM4_ESM.xlsx-Nucleosome_KdApp-Unnamed_0
Caption: To calculate protein binding parameters, we fit a Hill-like curve of the form:**1**  Supplementary Data 1

Paper: PMC5916898
